Gene lists read by software from the paper's tables and supplementary files (Rummagene). Names were converted to human gene symbols, whatever the organism studied; row order is not kept.

Genes (8): SCAMP3, ATOH8, NKTR, SMOC1, PRIMA1, RPS15, DSTYK, DOCK4
Column: animals-13-01012.nxml--Genes
Caption: methylation levels, transcription levels, and gene functions of these eight genes are shown in **Table 2**  Transcriptional level, methylation state, and function of common DEGs and DMGs in different groupsPRIMA1DSTYKNKTRDOCK4RPS15SMOC1SCAMP3ATOH8

Paper: PMC10044502
